Paper: PMC3073599
Gene lists read by software from the paper's tables and supplementary files (Rummagene). Names were converted to human gene symbols, whatever the organism studied; row order is not kept.

Column: v1.xml-Table-Systematic_nomenclature
Genes (13): CCL11 CCL16 CCL2 CXCL1 CXCL10 CXCL11 CXCL2 CXCL3 CXCL5 CXCL6 CXCL8 CXCL9 PPBP
